Paper: PMC5472706
Source: Rummagene, which extracts columns of genes from supplementary tables. Genes are given as human symbols even where the study used another organism, and not in the table's order.

Column: ncomms15724-s5.xlsx-1p32_KIRC-Unnamed_1
Caption: Supplementary Data 4Expression quantitative trail locus analysis (eQTL) results for genes located up to 3Mb around the newly identified risk markers (or highly-correlated proxies) using clear cell renal cell carcinoma and normal kidney tissue data from the Cancer Genome Atlas Kidney Renal Clear Cell Carcinoma collection (KIRC; 481 tumor and 71 normal tissue samples] and IARC (555 tumor and 234 normal tissue samples). eQTL p-values <0.05 are highlighted
Genes (35): CDKN2C, FOXD2, RAB3B, BEND5, FAF1, ZYG11B, ECHDC2, CC2D1B, EPS15, SHISAL2A, PRPF38A, MAGOH, SCP2, ELAVL4, GPX7, FOXE3, SLC5A9, LRP8, OSBPL9, C1orf185, BTF3L4, AGBL4, TUT4, SLC1A7, TXNDC12, CPT2, TTC39A, SPATA6, ZYG11A, PODN, RNF11, KTI12, DMRTA2, ZFYVE9, CZIB

Column: ncomms15724-s5.xlsx-1p32_IARC-Unnamed_1
Genes (42): TUT4, CC2D1B, ELAVL4, DMRTA2, SLC5A9, FOXD2, GLIS1, TTC39A, CDKN2C, LRRC42, KTI12, TXNDC12, COA7, ZFYVE9, NDC1, EPS15, CPT2, BTF3L4, PRPF38A, FAF1, OSBPL9, CZIB, SLC1A7, ZYG11B, BEND5, ORC1, LDLRAD1, SHISAL2A, RNF11, ECHDC2, YIPF1, LRP8, C1orf185, SCP2, PODN, SPATA6, ZYG11A, DMRTB1, AGBL4, DIO1, GPX7, RAB3B

Column: ncomms15724-s5.xlsx-3p22_KIRC-Unnamed_1
Genes (51): ZNF619, ULK4, NKTR, HIGD1A, GORASP1, TRAK1, SLC25A38, SLC22A14, ZNF621, ACVR2B, CCDC13, XIRP1, CTNNB1, VIPR1, EIF1B, MOBP, LYZL4, OXSR1, CCR8, RPL14, ZBTB47, ZNF662, CCK, SS18L2, ACAA1, ANO10, XYLB, WDR48, CYP8B1, RPSA, SCN10A, DLEC1, SCN11A, PLCD1, ZNF620, TTC21A, SCN5A, CSRNP1, CTDSPL, ITGA9, MYRIP, CX3CR1, ENTPD3, SEC22C, EXOG, MYD88, SLC22A13, VILL, HHATL, GASK1A, SNRK

Column: ncomms15724-s5.xlsx-3p22_IARC-Unnamed_1
Genes (51): ITGA9, SLC22A13, ZBTB47, NKTR, EXOG, CCR8, CX3CR1, PLCD1, RPL14, ZNF619, MYRIP, OXSR1, ACVR2B, HHATL, CCDC13, GASK1A, HIGD1A, CTNNB1, ZNF620, RPSA, POMGNT2, SCN5A, LYZL4, ANO10, KLHL40, ZNF621, CCK, CTDSPL, GORASP1, CSRNP1, ULK4, MOBP, MYD88, SLC22A14, ENTPD3, CYP8B1, TTC21A, XYLB, SEC22C, TRAK1, DLEC1, XIRP1, SCN11A, VILL, ZNF662, WDR48, SNRK, SCN10A, VIPR1, SS18L2, SLC25A38

Column: ncomms15724-s5.xlsx-3q26_KIRC-Unnamed_1
Genes (28): NAALADL2, PRKCI, SEC62, SLC2A2, NLGN1, FNDC3B, TMEM212, CLDN11, SAMD7, MECOM, PHC3, RPL22L1, GHSR, GPR160, LRRIQ4, ACTRT3, PLD1, SLC7A14, TNFSF10, NCEH1, EIF5A2, MYNN, TNIK, ECT2, SKIL, LRRC34, SPATA16, LRRC31

Column: ncomms15724-s5.xlsx-3q26_IARC-Unnamed_1
Genes (101): GOLIM4, ECE2, XRN1, SPATA16, ECT2, MYNN, LRRC31, GRK7, GHSR, MECOM, SLC9A9, LAMP3, SERPINI1, SLC25A36, U2SURP, GNB4, PLS1, TNFSF10, PDCD10, HTR3C, YEATS2, FXR1, DVL3, THPO, COPB2, TFDP2, USP13, FAM131A, KCNMB2, DCUN1D1, SAMD7, CAMK2N2, PXYLP1, CHRD, PHC3, EIF5A2, CCDC39, MCCC1, NDUFB5, PEX5L, SEC62, CHST2, FNDC3B, KLHL24, MFN1, AP2M1, DNAJC19, HTR3D, ACTRT3, SKIL, MCF2L2, PCOLCE2, TRPC1, ZMAT3, TBL1XR1, RBP1, NLGN1, PAQR9, ATP1B3, TRIM42, WDR49, PSMD2, PRKCI, SLC7A14, ALG3, TTC14, ATR, SOX2, KLHL6, ABCF3, CLDN11, B3GNT5, RPL22L1, EIF4G1, RNF7, DIPK2A, HTR3E, PIK3CA, EIF2B5, LRRIQ4, SPSB4, ATP11B, NMNAT3, MRPL47, MAP6D1, PLD1, RASA2, TNIK, RBP2, NAALADL2, KCNMB3, ABCC5, EPHB3, MAGEF1, SLC2A2, POLR2H, MRPS22, TMEM212, CLSTN2, ZBTB38, PARL

Column: ncomms15724-s5.xlsx-8p21_KIRC-Unnamed_1
Genes (48): NUDT18, NKX3-1, TNFRSF10A, RHOBTB2, ATP6V1B2, DOCK5, XPO7, FGF17, DOK2, STC1, NPM2, LGI3, CDCA2, LZTS1, CHMP7, NEFM, PEBP4, EGR3, GNRH1, LOXL2, GFRA2, SORBS3, BIN3, PHYHIP, EBF2, SLC39A14, PPP3CC, ADAMDEC1, FHIP2B, POLR3D, REEP4, R3HCC1, SLC18A1, TNFRSF10D, NEFL, PDLIM2, PIWIL2, BMP1, HR, ENTPD4, TNFRSF10B, SFTPC, KCTD9, C8orf58, TNFRSF10C, ADAM7, ADAM28, SLC25A37

Column: ncomms15724-s5.xlsx-8p21_IARC-Unnamed_1
Genes (47): CHMP7, RHOBTB2, SLC18A1, ADAM28, PIWIL2, HR, STC1, ADAMDEC1, GFRA2, CCAR2, EGR3, PEBP4, PPP3CC, DOCK5, SLC25A37, R3HCC1, GNRH1, SORBS3, TNFRSF10A, KCTD9, FGF17, C8orf58, SFTPC, SLC39A14, REEP4, NEFM, NEFL, TNFRSF10B, LZTS1, DMTN, LOXL2, ATP6V1B2, BMP1, TNFRSF10D, DOK2, LGI3, EBF2, BIN3, CDCA2, POLR3D, ENTPD4, NUDT18, NKX2-6, ADAM7, TNFRSF10C, PDLIM2, FHIP2B

Column: ncomms15724-s5.xlsx-10q24_KIRC-Unnamed_1
Genes (57): SFXN3, COL17A1, SUFU, NOLC1, ATP5MK, ACTR1A, NFKB2, CALHM3, OGA, CFAP58, SLK, SFXN2, PSD, PPRC1, NT5C2, CNNM2, POLL, PDZD7, DPCD, CALHM1, GSTO2, TLX1, SH3PXD2A, NPM3, ELOVL3, ARL3, CALHM2, CYP17A1, ARMH3, PITX3, SEMA4G, PCGF6, SORCS1, CUEDC2, MRPL43, C10orf95, ITPRIP, AS3MT, TAF5, GBF1, KCNIP2, FBXL15, KAZALD1, LZTS2, FGF8, BTRC, GSTO1, STN1, INA, LBX1, TRIM8, SFR1, SORCS3, PDCD11, LDB1, FBXW4, HPS6

Column: ncomms15724-s5.xlsx-10q24_IARC-Unnamed_1
Genes (60): AS3MT, PSD, TAF5, KAZALD1, FBXW4, NOLC1, SFXN2, PPRC1, CFAP58, STN1, C10orf95, CFAP43, COL17A1, ATP5MK, CALHM3, WBP1L, KCNIP2, MRPL43, NPM3, SLK, PDZD7, CALHM2, PCGF6, INA, HPS6, NT5C2, DPCD, ITPRIP, BTRC, SLF2, SH3PXD2A, FBXL15, SUFU, BORCS7, LBX1, ELOVL3, FGF8, SORCS1, PITX3, SFR1, PDCD11, LZTS2, TLX1, CYP17A1, NFKB2, SFXN3, SEMA4G, GBF1, GSTO1, ACTR1A, TRIM8, LDB1, ARL3, SLC68A1, GSTO2, ARMH3, CUEDC2, CALHM1, SORCS3, CNNM2

Column: ncomms15724-s5.xlsx-11q22_KIRC-Unnamed_1
Genes (26): CUL5, KBTBD3, HOATZ, SLC35F2, GUCY1A2, C11orf87, GRIA4, ARHGAP20, POU2AF2, RDX, CWF19L2, POU2AF1, BTG4, NPAT, AASDHPPT, C11orf65, ACAT1, EXPH5, ALKBH8, POGLUT3, DDX10, FDX1, SLN, ELMOD1, ATM, ZC3H12C

Column: ncomms15724-s5.xlsx-11q22_IARC-Unnamed_1
Genes (25): EXPH5, FDX1, ZC3H12C, GUCY1A2, ATM, POU2AF2, POU2AF1, CUL5, CWF19L2, ARHGAP20, KBTBD3, NPAT, DDX10, BTG4, C11orf87, ACAT1, GRIA4, MSANTD4, SLN, SLC35F2, ALKBH8, ELMOD1, POGLUT3, AASDHPPT, C11orf65

Column: ncomms15724-s5.xlsx-14q24_KIRC-Unnamed_1
Genes (56): ENTPD5, TMED10, SYNJ2BP, ABCD4, ISCA2, NPC2, ZFYVE1, RBM25, MED6, MIDEAS, ACOT6, DPF3, FAM161B, PROX2, ACOT4, ACOT1, FOS, RPS6KL1, ADAM21, FLVCR2, SLC8A3, PSEN1, BATF, ALDH6A1, ACYP1, YLPM1, TTLL5, DLST, ZNF410, MLH3, VSX2, SIPA1L1, PTGR2, NEK9, DCAF4, SMOC1, NUMB, PGF, DNAL1, HEATR4, JDP2, ADAM20, LTBP2, RIOX1, TTC9, COX16, LIN52, PAPLN, ERG28, COQ6, RGS6, PNMA1, ACOT2, EIF2B2, MAP3K9, FCF1

Column: ncomms15724-s5.xlsx-14q24_IARC-Unnamed_1
Genes (60): ERG28, MED6, ISCA2, PAPLN, ABCD4, SYNJ2BP, ZNF410, COQ6, EIF2B2, ACOT2, ZFYVE1, AREL1, MLH3, NPC2, DCAF4, NUMB, RBM25, BBOF1, TMED10, DNAL1, PCNX1, ACOT4, LTBP2, RGS6, VSX2, ENTPD5, RPS6KL1, YLPM1, BATF, ADAM20, PNMA1, SIPA1L1, COX16, MIDEAS, VRTN, PGF, ADAM21, ZC2HC1C, TTC9, PTGR2, SLC8A3, FCF1, FOS, HEATR4, ACYP1, PROX2, ACOT6, FLVCR2, PSEN1, DLST, ACOT1, ALDH6A1, RIOX1, SMOC1, JDP2, FAM161B, SYNDIG1L, MAP3K9, LIN52, DPF3

Column: ncomms15724.nxml--Closest_gene
Caption: P=3.9 × 10−8, 11q22.3 (rs74911261, P=2.1 × 10−10) and 14q24.2 (rs4903064, P=2.2 × 10−24) (**Table 1**)  Summary results for newly discovered loci associated with renal cell carcinomaFAF1LRRIQ4RHOBTB2/TNFRSF10BOBFC1KDELC2ATMDPF3
Genes (6): POGLUT3, ATM, LRRIQ4, DPF3, FAF1, STN1
